Gene lists read by software from the paper's tables and supplementary files (Rummagene). Names were converted to human gene symbols, whatever the organism studied; row order is not kept.

Genes (371): ADRB2 CTSD TTR NTRK3 LRP6 KIF1B VDR VAPB COX10 CD14 IREB2 TRIP10 PREP C1R CHGA TF NDRG2 COL25A1 GRIK1 CHAT NCKAP1 POU2F1 CHRM4 ATN1 MAT1A HGF SLC1A2 TRADD TKT GRIA4 APOA1 SURF1 DFFB DRD5 PTGDS CX3CL1 TGM2 ID3 ICAM5 REEP1 HMGCR OGG1 CTSS VSNL1 GRK2 TGFB2 CSF3 BAD HTRA2 CHGB HSPB1 ENPEP SSTR2 SIN3A SLC6A3 SERPINE2 PPP5C CCNB1 DCN SPG7 ATXN1 VEGFA TDP1 CYP1A2 LINGO1 PRPF40B WASF1 NEFM TNFRSF1A TREM2 TNFSF10 APBA2 C5 CASP3 BCL2L1 APOA2 CLSTN2 PICALM DKK3 INSR RGS4 KIF11 FGF2 ELAVL4 KLK6 HRH3 INA MLC1 IL1R2 NUDT1 SNCG WFS1 NR1H2 LDLR CNP C7 BDNF IL18 SPART HSD11B1 DHCR24 LPL MBP GSTM3 THOP1 PMP2 APLP1 SBF2 BCL2L2 ADAMTS1 CTSC CHRM1 HSPB8 GRIK2 SSTR4 GAD1 ITGAM OGDH ESR2 GRIA1 ACO2 CCN2 RNF19A ASIC2 CKB GSTO2 ANKRD1 CRAT DLX5 CHRNA4 ACP2 PMP22 HECTD2 SLC27A2 RAI1 CH25H FASLG PPP2R2B CASP8 GRIN2A PIN1 PRKCB SPAST TRH CCK IL6ST IL1A EDN1 GDNF HCRT VLDLR AHSG ATF6 GFAP CDK5R1 OLR1 DSC1 NQO1 SNCAIP HRH2 TH SLC2A1 DKK1 ALS2 DRD4 IL4 DBN1 MARK4 CYP46A1 NR4A2 MMP9 NTS PNMT CSF1 CHRNB2 CALB1 POMC PRKCE CHRM2 CYP19A1 M6PR CRHBP GSK3A SNCB IL6 ERG OPRK1 DLST EGR2 ADORA2A FXN ALDH2 ADAM17 DRD1 JPH3 PTN ENO2 HDC ADCYAP1 BACE2 MTMR2 UBQLN1 IL2RA GNAL CRH SPN MAN2B1 ATL1 ASPA DLG1 SLC5A7 KCNIP3 NTF3 PEX13 CKM RFTN1 OPRM1 NGF FAS BAX TSC2 C5AR1 ERCC2 GAP43 OPRD1 MTNR1A NES PEX10 PACRG GLRX GRIA2 APOA4 ATXN7 EGR3 MAP2 TGFB1 CALCA DBH GCH1 APBB2 TPPP CASP6 NCSTN MSR1 PLCB1 SNCA BCL2L11 PRND TOR1A NTNG1 SNAP91 CP HOXD10 PTGS2 CHRNA3 PRX ADAM10 DNASE1 IL1RN PLCD1 GRM4 PSEN2 TWNK LAMC1 C3AR1 FGD4 GDAP1 FGF20 LRRTM3 PAWR SNAP25 DYRK1A STMN1 NGFR ECE1 CTSE NTRK1 SSTR1 SSTR5 CDK1 PRDX2 DLG4 PON3 SERPINI1 LINGO2 ADAM12 PTEN KIF3A HMOX1 MELTF PON2 PRKCG FBXO32 DMPK ELP1 DRD2 NOS1 LITAF SH3TC2 C9 KCNC4 CHIT1 ADRB1 GABRB3 APCS TAC1 ARSA ERBB4 SYT1 CASP2 RAB3A MTNR1B SLC1A3 APBB1 EIF2B1 NNMT PACSIN1 NEDD9 MAPK8 IL5 HTR1A TFCP2 AKAP5 APBB3 NOL3 APBA1 HTR6 CA2 ARFIP2 WASL PDE10A GSR HRH1 ALOX15 PENK NCAM1 CRP HAP1 BCHE FOS MAP2K6 ANPEP AVP CDKN2C NCF2 PRKN LTF FGF1 PINK1 PSENEN MME RCAN1 DNM2 PLTP PVR CTNNA3 BACE1 MAPK10 ACSBG1 YWHAG ADAM2 CST3 CD40 MEF2D FAAH CALB2 CNR2 F3 VIP DDC ATXN2
Column: pone.0048336.s001.xls-Sheet1-Unnamed_1
Caption: of 375 NDD and 7578 non-disease genes with available evolutionary rate for further analysis (**Table S1**)  List of human neurodegenerative disease genes and non-disease genes used in this study. (XLS)  Click here for additional data file

Genes (374): PAWR ACP2 DYRK1A ACSBG1 TGFB2 AHSG VIP PPP2R2B BCL2L2 TF TNFRSF1A NR1H2 ID3 DHCR24 FAS CYP19A1 FGF1 PTGS2 CCPG1 MAP2K6 CASP6 SNCA ATN1 APOA1 CSF3 OLR1 PMP22 MMP9 TKT TFCP2 PRKCG HCRT TAC1 BCL2L1 REEP1 PICALM GCH1 C9 VLDLR ATXN2 TGM2 ENO2 VSNL1 CNR2 HSPB1 KCNIP3 NQO1 MELTF APCS NES HTR6 MAT1A SERPINI1 ATXN1 ACO2 C3AR1 LRP6 CHGA GABRB3 ANKRD1 CP DRD2 UBQLN1 HECTD2 CKM CHRNB2 PLCD1 ADAM17 NR4A2 MTMR2 DLST TGFB1 CHRNA3 APBB1 DBN1 PTN GRIK2 PEX10 NTF3 CHIT1 ECE1 NNMT TDP1 CTSE OGDH CDKN2C KLK6 JPH3 IL5 INA RCAN1 PSEN2 TTR MME DKK3 APOA2 DRD4 INSR GSTT1 OPRD1 HTRA2 ATXN7 CHRNA4 SH3TC2 DLG4 SLC1A3 GFAP TREM2 DBH RAI1 OPRM1 CHRM4 DKK1 ERBB4 ELP1 PRDX2 GSTO2 PRX GRIN2A CNP RGS4 BACE2 CRHBP ANPEP SURF1 PDE10A BCL2L11 BCHE DSC1 PVR KCNC4 SPG7 GRIK1 POU2F1 HAP1 GDNF DLG1 CYP46A1 WASL TPPP FGF2 MAPK10 YWHAG AVP PNMT MLC1 ERG LRRTM3 TNFSF10 APBB2 ALS2 GDAP1 NEFM BAD NOL3 HMGCR ICAM5 ARSA TRIP10 ATF6 CHGB CCN2 CKB APBA2 TH CCNB1 CST3 CTSD PLTP C7 PON2 MEF2D VEGFA ADAM2 SNAP25 APOA4 CTSS KIF1B C5AR1 CALB2 DRD1 FGF20 NCSTN PRKCE NEDD9 GRM4 CASP8 COL25A1 FASLG BACE1 PTGDS ADAM12 PMP2 ATL1 CTNNA3 PRND DRD5 SSTR2 KIF11 KIF3A PEX13 HTR1A GAD1 LINGO2 ERCC2 GRK2 PRPF40B LPL CD40 IL1A PIN1 NCAM1 GSR GSK3A CH25H NUDT1 HOXD10 PRKCB SYT1 IREB2 GRIA2 IL4 THOP1 PACRG IL18 LTF VAPB GSTM3 NTS HRH3 GNAL SPN SNAP91 IL2RA ADCYAP1 BDNF ESR2 CASP3 ELAVL4 PON3 POMC LAMC1 PACSIN1 EDN1 HSD11B1 NTRK1 FGD4 NDRG2 SSTR3 PINK1 HRH2 FAAH CHRM2 RFTN1 IL6 HGF MAPK8 PREP M6PR SNCB NTRK3 CLSTN2 APBB3 FXN SNCAIP ALOX15 SBF2 GRIA1 PENK CDK5R1 MAN2B1 GAP43 RNF19A VDR TOR1A SOD2 GLRX NGFR CALCA CALB1 CSF1 CA2 PPP5C FBXO32 TSC2 ADORA2A SLC1A2 CTSC ADAMTS1 MBP SSTR4 PLCB1 DNM2 PTEN MTNR1A APBA1 DNASE1 PRKN WASF1 MTNR1B IL1R2 DMPK RAB3A NOS1 HRH1 TRADD CCK ITGAM DDC EIF2B1 MAP2 PSENEN HDC MARK4 CRAT BAX SLC6A3 NCF2 ASIC2 HMOX1 C1R MSR1 ADAM10 ENPEP OPRK1 WFS1 NGF ASPA DFFB SSTR5 IL1RN CRH CYP1A2 LINGO1 ADRB2 CRP FOS SIN3A CASP2 F3 SERPINE2 SPART TRH STMN1 SSTR1 CHRM1 EGR2 NTNG1 CDK1 SLC2A1 CD14 SNCG OGG1 CX3CL1 SPAST DCN SLC27A2 IL6ST ARFIP2 ALDH2 SLC5A7 AKAP5 CHAT ADRB1 APLP1 DLX5 HSPB8 COX10 LITAF EGR3 GRIA4 LDLR NCKAP1 C5
Column: pone.0048336.s001.xls-Sheet1-Unnamed_2

Paper: PMC3484049
